Gene lists read by software from the paper's tables and supplementary files (Rummagene). Names were converted to human gene symbols, whatever the organism studied; row order is not kept.

Genes (14): ATM, CD14, CD163, CD34, CD38, CD44, CD8A, CR2, ENTPD1, HLA-E, LAG3, MPO, THBD, TIGIT
Column: mmc2.xlsx-CODEX_panel-ATTO550

Genes (9): BCL2, CD274, CD4, CD68, ICOS, IDO1, PCNA, PTPRC, TP63
Column: mmc2.xlsx-CODEX_panel-Cy5

Genes (11): CD38, CD4, CD44, CD8A, ENTPD1, ICOS, IDO1, LAG3, PCNA, TIGIT, VSIR
Column: mmc2.xlsx-Phenotyping_markers-T-cell_phenotyping_Markers

Paper: PMC12446868
